Paper: PMC9465881 (part 2 of 5)
Source: Rummagene, which extracts columns of genes from supplementary tables. Genes are given as human symbols even where the study used another organism, and not in the table's order.

Column: 13148_2022_1329_MOESM9_ESM.xlsx-Input-Gene_names
Caption: importantly not cell death but survival was significantly activated after AzadC treatment (Additional file **9**)  Additional file 9. Proteomics data HL-60 IPA
Genes (2366): P4HB, ATP5PB, APOBR, TSFM, IMMT, RPL15, COG7, PDS5B, PLIN3, GGA2, PQBP1, TALDO1, SYMPK, ASPM, SOAT1, SCFD1, RBM14, INTS1, EIF3B, RIOK2, ETHE1, TECR, GRHPR, ADISSP, HSPA9, MARK3, BUB3, TCF20, HPDL, SMAD2, IDH2, ATP5F1D, ACAT1, CBX8, CHLSN, ITCH, CBL, NUP85, SUZ12, UBA2, PIGS, CLINT1, RPL36, CTPS1, NCAPH, PEX11B, ALDH1B1, SCRIB, RPS13, HK2, SLC25A12, VPS26A, ZPR1, PRKCSH, HDAC3, PTPN2, CHORDC1, TBCB, RING1, HSPH1, ENO2, PPA2, DNAJC2, MTOR, L2HGDH, HADHB, NDUFA13, SARS2, FAH, PPFIBP2, RPS8, SRPK1, ARF1, RECQL4, CCT4, PAPSS1, EEF1D, CDC37, SYTL1, ADSS2, HNRNPU, LRPAP1, ZC3H15, ACLY, PHB1, DHX30, PCID2, IKBKG, DDX54, FAF2, NFXL1, EXOSC6, PSAT1, TPR, RPL9, HSPA4L, UTRN, LMAN2, ABHD16A, ECPAS, HNRNPC, RPRD1B, HDAC2, NUTF2, GPD1L, BCLAF1, ANXA5, EEF2, MAPK14, NFKB2, RNASET2, DDX1, FBL, HSD17B10, DDX3X, AQR, NCDN, RPA2, NARS1, ZNHIT6, SKIC2, KTN1, MTA2, DPYSL2, LAGE3, SAMD9, CARS2, EPRS1, UNC13D, RRP7A, HSPBP1, ASNS, XPO6, PGM1, VAC14, HSP90B1, ABRACL, NUDC, NAAA, NCAPG, CFL1, RALY, RNF31, TIMM44, MRPL19, ZFC3H1, TAF5, VIM, AHCY, DDX20, NHERF1, ISY1, COX5A, ALDOC, UBE3C, SRSF1, MTHFD1L, ANKRD44, WDR82, MLH1, EHMT2, PM20D2, HINT1, SMARCD2, ACACA, CPT1A, DRG1, RNF126, PHIP, EIF2S1, EWSR1, G3BP1, UTP14A, RPS10, SUPT16H, HERC4, KIF2A, GRAMD4, NAA25, MT-CO2, PFKP, DHODH, LSG1, APMAP, SUGP2, NUP205, NR2C2, SART3, ABCB10, RPS21, TFCP2, ACTN4, TUBB, TTC9C, TUBGCP2, PPM1G, YBX1, EIF3J, ANP32A, PREX1, BLVRB, MRC2, HEATR5B, STAT6, STRAP, ATP6V1G1, PSMG4, RPS15A, RBM28, RAB2A, TRIP6, YWHAZ, ALYREF, ATG4B, DDB1, RPS26, SLC27A4, RPS3A, RABEPK, TOMM34, GID8, ATIC, RPA3, EIF3E, LGALS1, RAB4A, HNRNPUL2, ANAPC1, COPS3, PUS1, HNRNPK, SEMA4D, RBM4, RPL27A, CUL3, EDC3, GLG1, SSBP1, PPP4R1, UBQLN1, PWP2, AHSA1, WDR43, NUP93, NHP2, DNAJC7, BCAT2, CHP1, LRRC59, H2BC15, CPOX, NUP107, PUF60, NUP98, ATXN3, SUPV3L1, USP3, FUBP3, STK4, SRI, DCPS, LARS2, ANKHD1, RPL6, CSTF1, ANAPC2, GFUS, NTMT1, DDX17, INTS2, BCKDHA, FBXO38, RNASE2, DNM1L, LMO7, YKT6, OSGEP, DAXX, PDS5A, CNDP2, GANAB, LCP2, STAG2, GRK2, AASDHPPT, ELF1, EFTUD2, NBN, MAPRE1, PPP6C, SREK1, IRS2, PPID, APOBEC3B, GRSF1, GOT2, SETDB1, H2AZ2, ANXA6, PRDX6, SEL1L, ABHD10, PPP4R2, MRPS9, ANAPC7, KDM5C, STMN1, ATAD3A, PNMA5, AIMP1, TEX30, KPNB1, MIS18A, EPS15, PELP1, DENR, ADPRS, GTF2H1, RPA1, PDIA6, SEC22B, ATXN2L, PATZ1, COPS2, BYSL, TRIM24, EMC1, PRRC2B, VDAC1, RHOC, SUMF2, PNPT1, NIP7, ELOB, SDHA, RBM38, THUMPD1, BCCIP, SH3BGRL3, SRPRB, KPNA2, APEH, DHX9, IPO4, SF3B1, SNRNP70, GART, BRAP, EML2, DUS1L, WDR36, TNFAIP3, MPST, AP2B1, RPL3, NCOR1, EZH2, PSMA2, MCM4, RXRB, PGAM5, RMND1, PYCR2, NDRG3, IPO5, PTGES2, OS9, NOC4L, GFM1, PDIA4, ARL8B, MKI67, DNTTIP2, SOD1, AKAP8L, PDXP, CDV3, IKZF1, EXOC4, SMC4, TRMT6, TXNL1, DNAJB1, RPS27, RNH1, UBR5, LNPEP, ORC4, BICD2, AFG2B, NELFB, NELFA, HSPA8, AARS1, PRPF6, IGSF8, TSC2, GLUL, WDR26, LRBA, PRPF40A, TCERG1, DBR1, MRPL24, NSFL1C, DIAPH2, URB1, GDI1, SNRPA1, CLASP2, EIF6, KCTD18, RPTOR, DNAJA3, PRRC2A, PPP3CA, SEC23A, NDUFB4, ATP6V1E1, EIF4G1, RSF1, BAG6, FUBP1, MFN2, CIAO1, GNAI3, SAFB, INPP5D, YIF1B, NUP133, CAP1, GGCT, POGLUT1, HCCS, CYP51A1, DNAJB11, TSN, CALR, FLOT2, VDAC2, IVNS1ABP, YWHAH, FIP1L1, LPCAT1, H4C1, ZNF280C, PDXDC1, TFRC, DCTN4, DNAJB6, ARHGAP1, UPF2, WAS, PSMD6, NUP35, BAZ1A, DDX39B, FKBP4, CRTAP, DHX15, CORO1C, VBP1, TFAM, GMPPB, POLR3E, WDHD1, ACTL8, KLC1, PSMD3, PLCG1, CYB5R4, LMNA, POGLUT2, RCC1, PPP2R2A, ARPC4-TTLL3, SCO2, KPNA4, TRIM28, RBM3, REPS1, HMGB2, NBAS, NOP2, UBA6, USP9X, RPS2, KDM4B, CDCA3, GHDC, LAS1L, GTF3C1, BRD9, FBRSL1, UBE2S, KIF14, CLPX, RBM25, ATP2A2, PPM1A, IFT122, EXOSC10, PELO, TCEA1, TRIM56, AMPD2, AK2, FOXK2, ALDH18A1, MEPCE, EIF5A, MRTO4, RUVBL2, RPL7A, DCTN2, URI1, RACK1, RBM42, OSBPL5, ESF1, PFDN2, CHTF18, ZMYM3, GPT2, RUVBL1, RPL30, SORL1, NAA10, DDX27, TBCE, EIPR1, G6PD, ERCC2, NME1-NME2, VAMP8, MACF1, ERLIN1, GALE, CHERP, STX18, BTF3, TRPT1, MCU, NRBP1, CAPN1, PPP6R3, KCTD12, PTPN1, NAPRT, PHF8, WAPL, PRPF3, RPS6, PBDC1, SKP1, SRSF3, RPS14, GOLPH3, TTC1, RANBP9, MRPS22, TOMM22, NOP14, PSMA1, VRK3, HSPA5, TOE1, TUBB4B, DNMT1, RRBP1, ELP1, DUS3L, GLS, CCDC6, GAPVD1, UTP15, H2AC6, IMP3, PDHB, MRPL13, AKR1A1, RAP1GDS1, KMT2B, TCP1, GLO1, SUN2, USP5, EIF3D, PGRMC2, HSPA4, GNL3, NEK7, EFHD2, PLEK, EIF3L, DNAJA2, MDN1, DPP3, FKBP3, LSM3, POR, BKGD, CAPNS1, GOT1, MTMR1, MYH10, FLNB, SCLY, SFXN1, UBXN6, VPS4A, CDC40, GBF1, TRIM65, CALM3, ARPC5, BAZ2A, NDC1, PAFAH1B3, CIAO2B, ZNF326, PUM2, FKBP8, LRRC8D, AP5Z1, MIA2, HACD3, KARS1, NPM3, SMCHD1, RBM34, LUC7L3, ELP3, ARAF, AAR2, LENG8, BCAT1, CTH, NUP153, RPL4, SNIP1, PCMT1, NMD3, TTC5, PRPS1, SDAD1, CWC22, TRIM25, NANS, RPN1, CRKL, ANXA7, SNU13, BAZ1B, CLNS1A, TUBA1C, GATAD2B, PSMC6, DDX6, METTL1, ABCF3, ITGB1, PPP2CA, ATG7, DDX39A, SLC25A5, BCS1L, NAXE, CORO1A, ACOT8, PHF10, IGF2BP3, NIFK, ANKRD28, GALNT7, SNX6, RAN, GAA, PRTN3, EZR, GTPBP1, MAT2B, UMPS, NSUN5, SRSF11, GPATCH4, NUP37, RANBP6, PCBP1, MRPL50, SLC30A7, BMS1, NUP160, PAICS, CAPZB, RFC1, GNL2, HLTF, OPA1, GDI2, TXNDC5, CRACR2A, ZC3H4, SEH1L, RPL18A, DEF6, PPP1R7, DUSP23, HNRNPR, RALGAPB, NDUFS2, DDX55, USP15, KHDRBS1, SLC3A2, NUP50, SDF2L1, ECI1, MTHFD2, GRWD1, LMAN1, PRPF38A, PHGDH, EIF3A, N4BP1, FLOT1, CCNK, SUPT5H, AIP, SEPHS2, SEC11A, PRP4K, KMT2D, SF3B5, TBL1XR1, UTP18, PRDX1, SPAG5, NCKIPSD, DDX31, ATP6V1A, RPL19, FNDC3B, VTA1, ALDH16A1, RAB10, CLUH, PIK3CD, MACROH2A1, ASPSCR1, PRMT1, RBM10, SMARCD1, DIDO1, TBC1D4, UNC119B, ANXA11, MYO1G, SLX9, PSMB4, UROD, PSMD7, GLYR1, ADSL, DCPH1, FBXO22, ABCD3, TPD52L2, PEPD, ACAT2, AFG3L2, ASF1B, HDAC7, TXNRD1, DDX50, IL2RG, ELP2, SH3BP1, SMC3, IRAK1, CLIC1, NUP88, RPAP1, RASA3, NBEAL2, CTSC, GTPBP3, MAP2K7, SCAF8, AKAP8, YARS2, PSMA6, NAP1L4, CNPY2, MSH2, RNASEH2C, ATP5F1B, LAP3, SART1, GPN1, POLR2H, ANKRD13A, BLMH, HERC5, CYC1, CAPN2, MAP2K2, TARDBP, MMGT1, TUBGCP3, DNPH1, CCT7, EXOSC3, ZFAND1, PPAT, CPSF6, TOP3B, GSR, TRIO, HP1BP3, SEC24D, POLR1B, OGT, IQGAP1, LEO1, SRP68, TM9SF2, ATXN10, MYL12A, ELMO1, FTSJ1, AHNAK, MAP2K3, COPB2, ELP4, U2AF1, PSMC2, MRPL16, AAK1, TRNT1, PTBP1, FPGS, FAF1, RPL7, GATAD2A, RBBP5, QTRT1, MCM7, EXOSC4, PNO1, PPIG, TM9SF3, COPG1, POFUT1, KIF5B, DIP2B, POLR1G, PABPC1, OTUB1, ETF1, U2AF2, UTP20, GEMIN8, HDLBP, DARS1, RANGAP1, NGDN, GSTK1, SAP25, FHOD1, DYNC2H1, CACYBP, TMEM201, CRNKL1, HSP90AA1, SET, MSTO1, ACIN1, SGF29, UGP2, WRNIP1, DPH5, POLA1, VPS35, NOL8, WDR12, PSMD13, UBR7, GSPT1, GIT1, NUFIP2, PLCB3, VARS1, NDUFB9, XPO5, RPL24, PEX5, DACH1, PNP, CIAPIN1, HK1, LDHB, INTS5, RAPGEF6, HADH, TAGLN2, CDK9, PGK1, CKAP5, TRMT112, HNRNPUL1, NOP53, DAZL, NDUFS8, BCAP31, FH, TRAP1, VAV1, GNB2, ECH1, VLDLR, TRMT2A, METTL3, MCM5, PSMA7, ESYT2, TMX1, CBLL1, ASMTL, UBE2O, ABCF2, DHX36, LAMP1, LSS, DCXR, HSPA14, NONO, RPS18, RPS17, PPP1CB, SRSF10, H3C15, MRPL45, AP5M1, SEC63, USP24, SPAST, USP11, TAF2, CYFIP1, PPP4R3A, DLST, SPTBN2, ATG5, CBR1, TWF2, SARNP, CEP41, RFC2, PSMB9, MRPS2, EXOSC2, MRPS16, PTBP3, DDX18, HNRNPM, ARPC2, RPS12, HBS1L, EXOC5, CNOT9, CPNE1, PSMA4, PMPCA, TES, TNRC6B, APOBEC3C, SKIC8, RPS19, MATR3, DFFA, FBXO7, TUBA1B, MYO1F, NUDT16L1, NRDC, ANP32E, MOGS, FBXO30, SOD2, SEC23IP, RPL7L1, ANP32B, MRI1, MED30, SGTA, SYNCRIP, MAN2B1, MCMBP, INTS7, ANXA1, TUBA1A, DDI2, RMND5A, SNRPE, SESN2, FUS, SMARCA5, MTHFD1, URB2, OSBPL3, NDUFS1, CBX3, ARFGAP2, COPS4, PTGR1, SAMHD1, PPA1, NIBAN1, XPO4, ARID1A, ATXN2, MPG, ITPR2, RPL27, LTA4H, XPO7, SLC25A24, MAT2A, COQ5, TRAPPC3, ATL3, HDGF, PSMC3, HSD17B4, CAT, DHPS, UBE2T, UCK2, MRPL23, EIF3K, RPS15, MDH2, PEBP1, ITPR1, DNAJC10, NUCB2, SATB1, KIFBP, PFAS, PES1, ATG13, CNOT1, SNAPIN, HYPK, IRGQ, DIS3L2, NUCLEOLIN, RHOT2, GFPT1, ABCC4, RB1, MYBBP1A, EEF1A1, PPP2R5C, YWHAE, ERO1A, SLC2A1, PSMD14, AGPS, GPX1, ETV6, TOLLIP, SNX5, UQCRC1, STIP1, METTL26, RAB35, PIK3R4, CENPF, EIF2A, KDM2A, PITHD1, MYCBP2, RBMX, ACTR3, PHF3, PURA, ACSL5, HECTD1, DOCK7, NOL6, CHCHD2, DUT, AP1S1, TRRAP, RRM2, RPS4X, RCC2, APRT, MLST8, RPIA, HMGCS1, RELA, USP48, PRPF8, NAE1, HMGB1, FABP5, AGTRAP, CNN2, PDCD2L, ARMC6, API5, COPS6, SPCS2, PNPO, SDR39U1, ARHGEF6, TLE3, PRKDC, VPS33B, RPL23A, CYRIB, EIF4B, TNPO2, STK10, WASF2, SH3KBP1, TERF2IP, PFN1, USP19, H3C1, WDR1, SDE2, NOLC1, LUC7L2, NPEPPS, CSNK2A2, RRP1, KIF11, SLC7A5, CABIN1, SEC24C, MYO9B, ARIH2, PCNA, FTSJ3, LONP2, CCDC47, DGKZ, POMP, UNG, PPP6R1, LIG3, GALK1, ARHGDIB, RUNX1, INTS9, HAT1, DHX16, NSF, RAB14, PDCL3, GRB2, SUB1, SPEN, LPXN, TARBP1, LRCH4, EIF4E2, SEC13, TKTL1, MTREX, UBXN1, AKR7A2, ACTR2, TSC22D4, SF3B6, SPC24, UBE2C, ADPGK, RELCH, HNRNPA3, PDHA1, CTCF, ATP1B3, PYGB, SRSF9, LACTB2, IDH3A, PSMB5, CTNNBL1, TRAPPC8, H6PD, LARP1, PPP1R12A, POLA2, ARMH3, AMDHD2, BLTP2, C1QBP, ARFIP1, PSMA3, PGP, ZNF207, STAG1, LDHA, TACC3, RPL10A, NCAPD2, PSMB7, UBE3A, UBE2D2, LRPPRC, RNF138, KIF20B, RAB43, RBM15, GON7, NSD2, SPTY2D1, HNRNPA0, ATP2A3, CTSD, PRG2, GMIP, WDR3, NEDD1, RPL31, THOC1, RBM7, PRMT5, SIN3A, MRPL4, RABL6, STXBP2, SRP72, MCAT, NIPBL, PPP2R5D, GNAI2, DHX37, DIS3, ARHGAP17, COPB1, SND1, RPS11, EHD4, GBE1, YBX3, CNOT7, BTAF1, MAN1B1, GLT8D1, ZC3H18, WDR55, PLAA, NT5C, LBR, CPSF3, TIMELESS, SNRPD3, PPP6R2, GLRX3, RPS5, HMOX2, COX6B1, CHD1L, RPRD1A, GSTP1, TPM3, INTS13, MOB3A, SRGAP2, PPP1R8, RNASEH2B, HNRNPH3, DOK1, SF1, RSL1D1, AURKB, DMXL1, HSPD1, DDX47, SNW1, PUM1, SRRM2, EIF3F, TOPBP1, FARSB, PTPRC, CTSG, PACSIN2, KIFC1, GTPBP4, WDR74, ZFYVE19, ARFGEF2, PPP1CC, TXLNA, RAB3GAP1, SUGT1, SPTAN1, CS, CUL4A, ZNF787, IDE, CIT, PRMT7, PSMD5, POLDIP2, PEG10, AKAP9, ASCC3, MCM6, PSMD2, SF3A3, SMYD3, AUP1, MINPP1, SMARCA2, ATP23, EIF4A1, RFC3, TNPO1, RPS23, ZC3H14, PGM2, MYO18A, HIRA, EIF5, PRKAA1, RPL21, ALKBH4, PWP1, TBL2, PYCR1, LPCAT2, PDE12, PPOX, BCL2, CYB5R3, ARRB2, GOPC, MDC1, FANCI, RSBN1, ZCCHC3, PYCARD, RPS6KA1, PPP1R14B, CCT5, ALDOA, PGLS, SDF4, RIOK1, TUBGCP4, TRAF3IP3, EHMT1, PSMA5, MIF, PSMD11, MORF4L2, UPF1, VWA8, SEC16A, PRKCD, RNF114, TIMM13, TOP2B, GABPA, FXR1, MSN, VRK1, PSMF1, NAP1L1, PBRM1, THOC2, MRPL17, MYH9, EHD1, PCBP2, BZW2, WASHC4, AP2A2, YWHAQ, DDX51, ATAD1, TRIP13, CDC73, VIRMA, ZYX, UBA1, TUBG1, VPS18, ATP5PO, RTRAF, EIF4G3, XRN1, GCDH, OCIAD2, WDR77, CLTC, PHB2, EPS15L1, TTK, GAPDH, ATP1A1, CHD8, SRSF7, HACL2, PDCD6IP, ILKAP, PLEC, STING1, IRF2BP2, VPS33A, SPTBN1, TCOF1, NDRG1, PABPN1, UTP4, UHRF2, NUP43, TXN, PPP1CA, RBBP4, YARS1, RAB7A, CEBPZ, EIF2B3, SEPHS1, BPNT1, MED15, PSMB2, DRAP1, ZBTB7A, SLFN11, NDUFB1, PRPF4, AP1B1, SNRPD1, FMR1, CEP131, DAGLB, DPP9, SNRPF, HACL1, NUDCD1, ATG9A, DTYMK, GLUD1, EIF2B4, PSMC4, MAP4K2, MYG1, RBM22, SPTLC1, LANCL2, CLASP1, RANBP1, ZNF512, RARS1, USP7, HNRNPH1, UBLCP1, MCRIP2, KTI12, DIAPH1, PCYT1A, HSH2D, LDB1, CNOT12, GPN3, SERPINB10, PLRG1, ALKBH7, ERH, TSLIG3B, BSG, NACC1, DDX42, POLR1C, PPP5C, GRPEL1, NUDT19, PPP4C, PPIL4, PPP1R18, TPI1, TRIP10, HNRNPH2, LAMP2, NUDT4, PARK7, SSRP1, USP36, COPE, CPSF1, RPS28, WDR6, SLTM, NUDT21, TMED2, RPSA, MDH1, TELO2, PML, URGCP, CAPRIN1, MARK2, ZNHIT2, RBM8A, FAAP100, MON2, HNRNPDL, MMS22L, DEK, SRSF2, IFT25, HNRNPD, BZW1, PFKL, DDX41, RPL13, UCHL5, KIF4A, SRSF6, SORD, DCTN1, PTPN6, ARPC5L, MRPS18B, ZCCHC8, CAPZA1, SSR4, C11orf58, CPSF7, ATP2B4, THOC6, SBF1, EIF3G, IL17RA, ATP6V1F, PRPSAP2, BOP1, CCAR1, POLE, ADNP, MTAP, DDAH1, PDCD4, AGL, POLR2C, RAC2, CEP97, ZMYM2, PTPN11, MRM3, ARHGDIA, MAPKAPK3, TOP2A, WBP11, TLN1, ALAD, MTR, TBC1D9B, GTF2I, AP2A1, SASH3, EIF4H, COMMD8, TFIP11, P3H1, SERBP1, NLE1, ADAT3, YWHAG, IDH3G, EPN1, KLF16, PIGG, METTL13, UBTF, HCLS1, NF1, PANK4, KIF22, SRM, DCAF1, NOP56, OSBPL8, XAB2, SNRNP200, STAT3, SACM1L, HPRT1, ANAPC5, KCMF1, SNRNP40, NOL11, PRPF31, SNRPN, ZNF598, NXF1, GMPS, CCT2, SNRPB2, PCM1, NIT1, RPRD2, ADD1, SERPINB1, RAD21, TIMM29, PSMC5, NCAPD3, HUWE1, POLD1, PRKAR2A, OLA1, RABGGTA, PNKP, PRKAR1A, SHPRH, SDCBP, BTK, SF3A1, TARS2, RFTN1, HERC2, LMNB2, XPOT, ACTR5, ST13, MRPL58, TBCD, RAP1B, PSPC1, KDM3B, CCDC124, KATNB1, METAP2, HRAS, NNT, ATP5F1A, EXOC2, EIF5B, ENO1, ACTR1A, ACADVL, SAMM50, UBA3, BRPF1, PARP1, MADD, NCKAP1L, IRF3, ANXA2, AHCTF1, SLC25A3, MBD3, MRPS27, RBM39, RBBP7, GTF2F2, MRPL57, FLI1, GTF3C3, VCL, MTA1, LONP1, PHF6, CAPG, EIF4A2, XRCC5, TPP2, PMVK, RO60, FASN, BRAT1, SWAP70, GCN1, LRRC47, BOLA2, EIF4G2, NUP155, UQCRC2, FLAD1, RRP9, PRKACA, WDR46, PTPN7, DCAF13, ESYT1, PPM1F, NDUFB10, RPL8, GNAS, SMPD4, GPS1, PRDX4, IDH1, DNAJC3, DOCK2, PRRC2C, EEFSEC, ATP5PF, ATP11A, ADK, SAMSN1, APAF1, GBP2, ABCF1, DNM2, GPKOW, PITPNB, PLEKHG4, CARS1, RNF214, WDR18, UBE2E1, RPL5, PUS7, CHAF1A, GTF3C4, TBCA, PIN1, DDRGK1, TRAF2, ABCE1, FAM20B, CLPTM1L, PRKD2, SLC27A2, IDH3B, FARSA, ZYG11B, NOL7, ACAA1, RPF1, NUP62, MRPL46, PPT1, CSNK2B, HCFC1, GAK, CNBP, QSOX2, DLAT, PSMD12, GMFG, AIFM1, ZC3H11A, AATF, CDK11A, HSP90AB1, ATP6V1B2, PPP1R27, PPP2R1A, EIF4A3, ESD, TMOD3, AARS2, ETFB, SMU1, MMS19, TGFB1, RBM12, RPS27A, NUMA1, CAPZA2, AAMP, HGH1, HNRNPL, CCDC97, FKBP5, GATM, RHOG, ILF2, SAAL1, RPL11, STK26, DDX5, DDOST, SYF2, PHAX, COPA, TOP1, ATM, RAVER1, TARS1, DHX38, MAD1L1, COMT, SCAMP3, AP1M1, CTDP1, SYK, RDH13, SUPT6H, TSEN15, VAT1, CUL2, NAGA, HYOU1, IARS2, ENOPH1, RAD54L2, KIF2C, NT5C2, ERCC4, GOLIM4, PRPF19, RECQL, OGA, RBM27, STIM1, GIT2, DNAAF5, ARCN1, H2BC21, EIF3M, GNL1, C11orf98, RPLP2, SHMT2, ZFP91, HSPB1, POLDIP3, KDM1A, NASP, MPO, RASAL3, ABHD17B, VASP, CDC5L, BRD2, NUP188, DBNL, DCTPP1, RNF123, DBN1, RPS9, METAP1, GET3, TRIP12, DHX8, CDC42, PGD, DOCK8, POLE3, ME2, CORO7, STAT1, DDX10, NDUFA3, PLOD3, EIF3C, KPNA6, YLPM1, GOLGB1, SLC44A1, XPO1, ZRANB2, CARM1, DYNC1I2, CHD4, EEF1G, DNAJC13, AP2M1, RTN4, GAR1, TKT, STT3B, SLIRP, TUFM, RPL32, MSH6, COPS5, INTS6, TTLL12, RAB44, XXYLT1, STRN, PARP12, TOM1, OSBP, RPF2, ARID2, UBP1, FEN1, PREP, THRAP3, GIGYF2, LRRFIP1, DDX19A, HDAC6, THOP1, NUP58, PSMB1, CPSF4, ILF3, NDUFS3, EEF1B2, FAM120A, PRDX3, HEATR3, ANXA3, MED23, EPHX1, PTCD3, TNPO3, GNA13, HELLS, RPL17, NLN, PDIA3, NMT1, ICAM3, CSNK2A1, TPT1, SON, PSMD1, MRPL38, FRYL, EIF2S3, ZFR, ELAC2, PAIP1, SF3B3, ACTL6A, PSME1, IPO9, ZC3HC1, TMPO, CCT3, HAUS5, IMPACT, JPT1, HARS1, TIPRL, NSUN2, ABT1, DYNLL2, ASS1, FERMT3, IPO7, SLC1A4, BRIX1, RRP1B, RPS3, ARHGAP30, BCAS2, TSLIG3A, NAA15, RCN2, RPL18, GTF2F1, THADA, MIA3, BEND3, WDFY4, ARHGEF2, GNB1L, CD44, ZNF316, PSD4, TIA1, NDUFB8, DNAJA1, NELFCD, PNN, MRPS24, SF3B2, BUB1B, CANX, RPN2, LEMD2, VPS4B, ERAP2, ECE1, ZNFX1, FASTKD2, IGF2BP1, EIF1AX, EIF2S2, RPL10, UBE4B, CLTA, BCL11A, IPO8, RAB27A, APEX1, PAFAH1B2, CDC16, POLR2A, FTL, EIF2D, TAB1, POLR1A, SEC23B, AP3M1, ADAR, SMC1A, PYGL, TSR1, LETM1, PLD1, LCP1, OGFR, RFC5, RPLP0, AURKA, MRPL37, CALU, UBQLN4, TONSL, NADSYN1, PAK2, LUC7L, TADA2A, NPM1, KPNA3, NPLOC4, CAD, MRPL15, UBE2N, FKBP1A, EIF2B5, ACSL4, COPG2, ATL2, SMARCB1, RNF213, NUP210, USP14, RPP30, POLR2B, QTRT2, USP10, TESC, CZIB, HDHD5, BOD1L1, ABHD14B, DCP1A, UHRF1, CCDC22, TRPV1, SNX27, ACO2, EIF2B2, CPT2, ARMC8, AK4, GOLGA2, MATK, ACTA1, TRMT1, GOLGA3, SETD3, ACTN1, CCT6A, RIF1, MRE11, RAE1, PGAM1, WDR73, MAPRE2, SLC1A5, CWF19L1, FBXL3, AARSD1, DARS2, MYL6, SRPRA, OXCT1, HNRNPA2B1, GATD3, ITGB2, DYNC1H1, NCAPG2, SLC43A1, COASY, LYAR, PSME2, ARHGAP45, YWHAB, ARHGEF1, HEBP2, UBXN4, TAOK3, NOMO1, IARS1, TMEM43, TSNAX, SLC25A4, NIT2, PAFAH1B1, DNAJC8, USO1, APOBEC3G, SETX, LARS1, NCOA5, RRS1, TPM4, BUD23, ASCC2, CSE1L, DHCR24, HSPA1B, EDC4, RRP12, XPNPEP1, INTS3, CLPB, RPL22, CD82, ARHGEF18, TROAP, HEATR1, TOMM70, MAP3K20, BAG2, NFKBIE, PSME3, PUM3, SIRT1, U2SURP, POGLUT3, WDR48, CMTR1, DPF2, DDX21, OGFOD1, PKM, DYNC1LI1, OGDH, PTMA, NOSIP, RNPEP, CHEK2, RTCB, HNRNPF, SSB, COLGALT1, CUL1, PSME4, SH3GLB1, ZMPSTE24, UBAP2L, SFPQ, PDCD11, GEMIN4, POP1, TBL3, CHAF1B, NCBP1, XRCC6, TNFRSF8, ELAVL1, UBXN7, SMARCE1, EML3, EIF3I, ARL6IP5, IRF2BP1, NAA35, GCAT, FDXR, NOP9, GYS1, SMS, RPL12, HDAC1, APPL1, ETFA, ATR, PRDX5, LRRC40, LMNB1, CIP2A, ERCC6L, UGGT1, LYPLA2, DDX46, VAPA, SH3BGRL, DLD, ATAD3B, ERP44, GNB1, MAPK1, SCYL1, SACS, ACOX1, OVCA2, YJU2, SMC2, RAD50, PSMD4, NME1, RNF40, TFG, BID, ILK, HADHA, TOR3A, MCM3, POLR3D, UGDH, RRM1, NCLN, PKN1, ACTG1, PXN, MCM3AP, MBLAC2, IK, PSMC1, RANBP2, CCAR2, IQGAP2, CASP6, PDLIM7, CSDE1, NIPSNAP1, ACTB, PNPLA6, NAMPT, CTU1, IMPDH2, FLII, PIK3CA, TMX4, SAE1, MBOAT7, NUCKS1, NACA, TRIM27, EEA1, PMPCB, TTC27, TMEM209, TRMT61A, UBR4, RPS6KA3, CACTIN, RAB3GAP2, USP16, FDPS, STOML2, CUL4B, MCM2, CPSF2, SNRPA, SPOUT1, UCHL3, PA2G4, TTF2, SMN2, ARPC3, DDX56, IGF2R, LYPLA1, VCP, GPI, RAB1B, SMARCC1, NAT10, MFAP1, WARS1, MAP1S, BLM, CAND1, TRMT1L, POLD2, TDP2, GEMIN5, CASP3, UBR2, SRRT, HNRNPA1, CTBP1, RPUSD2, DKC1, RPL14, MAVS, NOP58, AP3B1, PCK2, CTR9, GNB4, CCT8, NDUFA9, FOXK1, MOV10, TOR1AIP1, RASGRP2, MNAT1, EMC7, KATNA1, KCNAB2, SMARCA4, AAAS, CLK3, TMSB4X, ADAM10, TAF15, RPS7, MAGOH, TYMS, USP39, AGA, RIC8A, CALCOCO2, SMAD4, DOHH, CHID1, UBE2L3, EIF4ENIF1, HLA-C, WDR81, ARAP1, SIRAL2, KIF21A, KEAP1, ARHGAP4, ZC3HAV1, DIMT1, DDX23, KHSRP, SELENOO, SEC31A, POLRMT, NFKB1, HNRNPLL, NSDHL, H2AC20, CA2, RPS20, SQSTM1, CSTF2, PPIA, DNAJC11, TEX10, YME1L1, PI4KA, TTC4, RPS16, FLNA, ADH5, ZNF592, XRN2, COTL1, TP53BP1, CMPK1, NAPA, DAZAP1, LIG1, FMNL1, UFD1, HTATSF1

Column: 13148_2022_1329_MOESM9_ESM.xlsx-5µM-AzaC_UpstreamReg-2000-2022_QIAGEN_All_rights_reserved
Caption: importantly not cell death but survival was significantly activated after AzadC treatment (Additional file **9**)  Additional file 9. Proteomics data HL-60 IPA
Genes (150): CCND1, STK24, DUSP6, CUL4B, USF1, HIF1A, FGF7, ESR2, NOX5, KIT, RC3H1, MTOR, PDCD1, DDX19B, CSDE1, CHCHD5, PRELID1, MSH3, RILP, ASNS, MMP12, SALL4, PHIP, TAL1, VPS39, FBXW7, SUZ12, MIB1, NSD1, TP53RK, KLK6, CYP4V2, SLC25A10, PRKCI, PSMB1, ATF3, PSMB2, PRKCA, GLI1, MAP2K5, SNRPE, NUP107, PSMB5, NFE2L2, GSDMB, AIM2, SYVN1, SREBF1, HSF1, SEC22B, TFR2, BCAT1, MTAP, UBQLN2, ATF4, SSTR5, MITF, DSG2, BORCS5, LILRB2, ARL5B, UHRF1, IBTK, UBA1, WNT5B, CHMP3, CTLA4, TMEM259, WT1, AURKB, FGF10, ITGB8, GNA12, TP53, NRBP2, FAF2, ANPEP, SLC6A4, ASPN, AMFR, TBPL1, ALDH1A3, E2F4, HNRNPA1, TRIB3, PTGS2, EIF2AK4, B2M, RNF185, TRPM2, NR1D1, CIAO1, HINFP, EIF2A, NIBAN2, ETS1, MASTL, VPS41, PACS2, DLST, SCAP, SRF, ACLY, ARID1A, ERCC1, MIEF2, AAMDC, LONP1, TP63, ERBB2, DUSP22, GLUL, GADD45B, ALYREF, RUNX1, MED1, COPS5, BRD2, CST5, MXI1, DAPK1, MAPT, INS, TAB2, ATP6AP2, UQCC3, CTCFL, NUPR1, RAB7B, PKM, PTGES, MYC, NR5A2, CD24, CLDN7, MAPK9, EDA, ZBTB7A, IDO1, LARP1, CAMKK2, TOB1, PC, RAC2, SCD, CIAO2B, PPARGC1A, EIF3E, CDKN2B, TGFBR2

Column: 13148_2022_1329_MOESM9_ESM.xlsx-5µM-AzadC_UpstreamReg-2000-2022_QIAGEN_All_rights_reserved
Caption: importantly not cell death but survival was significantly activated after AzadC treatment (Additional file **9**)  Additional file 9. Proteomics data HL-60 IPA
Genes (234): ALDH1A3, ERCC1, CHRNA3, TIGAR, PRKG1, ITGB1, ZNF148, LMNA, MSH3, NUPR1, MDM4, SPP1, NR5A2, AIM2, TGM2, WWP2, CDKN2B, UBA1, NAPA, PRKAA2, MCOLN1, LARP1, SP4, EIF4E, E2F3, LILRB1, E2F1, DYNLT3, POLR3G, AMFR, GLI1, CDK7, CTDSPL, PRKCZ, S100A6, RAB7B, PTGS2, ARID1A, CLDN1, NME3, RPS4Y1, FGF7, CTNNB1, PTP4A2, TGFBR2, SRSF1, SCUBE3, HIF1A, CRIPTO, RAMP3, ELP2, SFPQ, ALYREF, FGF10, NPC1, NR3C1, MED7, CA9, ENSA, MAFF, CKAP2L, ATF3, CUL4B, VAV1, PHIP, UHRF1, SP3, METTL1, HRAS, EEF1G, ELAVL1, HDAC2, DUSP6, ASNS, EPAS1, ATR, ATF4, TIFA, MITF, IDO1, RAB1B, SAMHD1, HPR, ZBTB49, PRKCI, ITGB8, IFNG, CDKN2A, NFYA, TCF4, ZBED6, PPARGC1A, NME1, MAPK1, NRG1, PTEN, EIF2A, MXI1, ASCL2, DPH5, HNRNPA1, BARX2, MASTL, IFNL1, CDK19, PTGES, ARTN, IKBKE, COPS5, ATF6, TRIB3, GSDMB, ATP6AP2, RELA, PLCD1, ZNF652, UNC45A, MMP12, RITA1, TP53, PREX1, CEBPA, PODXL, HSF1, NTSR2, DDX3X, TNFRSF8, E2F4, HAVCR1, PAK4, PCLAF, TPD52, ESR1, MAPKAPK5, EIF2AK4, AR, A2M, TRAP1, IL17RB, GADD45B, NFKB2, CST5, CYP4V2, IL15, RUVBL1, APOC3, MYBL2, TOR2A, MYB, IFNA2, TRAF3, TRIM37, KRAS, STIL, WNT5B, TAB2, FAF1, DPYSL2, KIT, PPP2R5C, CDK5, CD24, MED6, MIB2, PIWIL2, SMARCE1, PIWIL1, PACS2, NR6A1, BAG1, CSDE1, CDC27, LONP1, IL2, PAX5, MYC, PIM1, NDRG1, PRR11, SYVN1, CDC20, CDX1, CGGBP1, RELB, ANGPT2, LIN9, EFNA2, TWIST2, PPP2CA, ATF2, MUC1, CCND1, EIF2AK2, SULF2, POSTN, GNA12, AAMDC, PLA2R1, MAOA, CEMIP, VCP, NUP107, RC3H1, NEU2, KLK6, MBD4, RAD50, TGFB1, SATB1, HNRNPLL, RAC2, MTAP, FUS, IBTK, UBQLN2, WT1, MAVS, RBM3, PRL, DKK2, MED21, KLF17, TWIST1, SP1, SSTR2, RHBDF1, NFE2L2, SYCP3, USP13, MYBL1, IFNE, PTPN6, DSG2, LBH

Column: 13148_2022_1329_MOESM2_ESM.xlsx-SignifUp_AzaC-Gene_names
Caption: induced by AzaC or AzadC treatment in MOLM-13. We analyzed the proteome changes after 7**2**  Additional file 2. Proteomics data MOLM-13 1.0 μM AzaC
Genes (50): RSF1, ADA2, RASAL3, PLBD2, APBB1IP, MIF, MORC3, KIF2C, VPS25, PAIP2, DNAJC9, UBE2M, DERL1, PEA15, EOGT, GSK3A, NBN, NUBP2, MCCC2, TKTL1, GALK2, BLMH, TEX10, RER1, DHX37, EARS2, CFD, PCCB, NAT1, MPO, GMPPA, AK1, GEMIN4, NBEAL2, UTP6, PPP6R2, ARL8B, RPIA, LGALS1, PTGR1, ACAT2, MRPL58, ADNP, ADPGK, POMP, CYB5R3, PAFAH1B2, GATD3, ETV6, EIF4G2

Column: 13148_2022_1329_MOESM2_ESM.xlsx-SignifDown_AzaC-Gene_names; 13148_2022_1329_MOESM2_ESM.xlsx-SignifDown_AzaC-Gene_names_1
Caption: induced by AzaC or AzadC treatment in MOLM-13. We analyzed the proteome changes after 7**2**  Additional file 2. Proteomics data MOLM-13 1.0 μM AzaC
Genes (77): STOM, POLRMT, MRPL13, SARNP, STK10, CNOT12, PLAUR, IRF8, DDX50, VPS51, NDRG3, GCAT, NCKIPSD, ATP5F1D, HPDL, DLD, PRRC2C, GEMIN5, RPL35, PSMB7, NOL7, HBS1L, COX4I1, TMSB4X, BCL11A, PSMD14, PDXK, PGAM5, HSD17B11, AKAP8, GGA2, LYAR, GLOD4, COMMD9, LRCH3, CNN2, TSC2, SATB1, ABCF2, RPL14, PPP1R12A, PRPF38A, PSMC4, PIEZO1, CNOT3, CLASP2, MRPL24, ATG3, PTER, EML2, SCLY, RPS6KA4, SON, CBFB, GBF1, ASPSCR1, PRKRA, FHOD1, EIF4H, PDCD10, CIRBP, DHX16, ZC3H14, PSMB6, UTRN, CNBP, WTAP, GPT2, RPL32, GNB1, QNG1, DNMT1, PITHD1, MAPRE1, SLC16A3, RRP1B, PPIL1
